Paper: PMC11388347
Gene lists read by software from the paper's tables and supplementary files (Rummagene). Names were converted to human gene symbols, whatever the organism studied; row order is not kept.

Column: pnas.2405410121.sd03.xlsx-Sheet5-Unnamed_13
Genes (17): FAR2, FBP2, FOXO3, GYS1, HUWE1, IGF1, IGF2, INSL4, LIPE, MTOR, PCK1, PNPLA2, PYGM, SCD5, SLC2A1, SLC2A3, TREH
